Paper: PMC3307898
Source: Rummagene, which extracts columns of genes from supplementary tables. Genes are given as human symbols even where the study used another organism, and not in the table's order.

Column: v1.xml-Table_2-Unnamed_12
Genes (15): COL2A1, THSD7B, PCBP3, LUZP2, NEGR1, SORCS1, NOS1AP, CTNND2, LAMA2, SLC8A1, WASF1, EVC, SLITRK6, AFAP1L2, JAK3
